Paper: PMC5320540
Source: Rummagene, which extracts columns of genes from supplementary tables. Genes are given as human symbols even where the study used another organism, and not in the table's order.

Column: CG-17-388.nxml--Unnamed_8
Caption: **1**  List of SNP pairs with pvcI <0.001 or pLI <0.001Gene-ZNF618CEP112EML5ZC3H14ITPR2DNM3
Genes (6): CEP112, DNM3, EML5, ITPR2, ZC3H14, ZNF618
